Source: Rummagene, which extracts columns of genes from supplementary tables. Genes are given as human symbols even where the study used another organism, and not in the table's order.

Genes (74): DLST, TPI1, LRP1, RASEF, SOD1, DEFA1, ROCK2, NES, COBLL1, COL1A1, H4C1, TMCO4, TYMP, ALB, ADD2, ACTB, MACF1, SYK, COL3A1, DCD, PTX3, NDC80, STARD9, MPO, TUBA1A, ADAM17, SH3BP4, ARG1, HOXB3, ANAPC1, CALU, DENND4A, DVL2, BLM, CDH23, TF, GFAP, TRAPPC8, LAMC1, DOCK10, THBS1, CKAP5, CTSD, DSC1, SND1, TGM3, HMCN1, VAT1, MMP2, S100A8, SERPINB1, SPECC1L, COL1A2, SWAP70, HRNR, PKM, SERPINB3, COL5A1, CEP350, AHSG, FABP5, AOX1, LTF, ACTA2, SPARC, PRDX1, CDK5RAP2, EEF2, RBX1, KNG1, MEGF8, LGALS7, SON, FN1
Column: ZJEV_A_1565885_SM4809.docx-1-Gene_name
Caption: Supplemental Material

Paper: PMC6346706
